Gene lists read by software from the paper's tables and supplementary files (Rummagene). Names were converted to human gene symbols, whatever the organism studied; row order is not kept.

Genes (17): ACTA2, CCL2, COL1A1, COL4A1, CXCL1, CXCL8, EDN1, GAPDH, IL1B, IL6, MMP1, MMP2, MMP3, MMP9, PDGFB, TIMP1, TNF
Column: pone.0153118.s001.docx-0-Human_Gene_name
Caption: Primers used in this study for real-time PCR assay.(DOCX)  Click here for additional data file

Paper: PMC4821480
